Paper: PMC3546921
Gene lists read by software from the paper's tables and supplementary files (Rummagene). Names were converted to human gene symbols, whatever the organism studied; row order is not kept.

Column: pone.0054078.s003.xlsx-Phase_1-ID_number
Caption: Table of the raw Ct values.(XLSX)  Click here for additional data file
Genes (63): ERBB4 CGA HOXB13 ACTB PRKAR1A BCAS3 YWHAZ NPM2 AREG EGFR IGF2 NCOA3 PRKCD EGF CTSD CCNE1 PRKCE TFF1 CCND1 TGFB1 CYP19A1 PLAUR NCOR1 AKT2 NCOA1 NRG2 IGF1 IL6 GAPDH SERPINE1 PUM1 CDKN1B TNFRSF1A BCAR3 NRG1 XBP1 AKT1 IGF1R STS ESR2 NCOR2 ERBB2 FOS TBP TNF PRKCA IL17RB BCL2 NAT1 TGFA EGR1 NPM3 BCAR1 MYC RARA PGR ESR1 RPLP0 DUSP6 PLAU IRS1 ERBB3 IRF1

Column: pone.0054078.s003.xlsx-Phase_2-ID_number
Caption: Table of the raw Ct values.(XLSX)  Click here for additional data file
Genes (32): TNF PGR BCL2 NRG1 ERBB2 NCOA1 XBP1 RPLP0 EGF PUM1 ESR1 TBP SERPINE1 PRKCE HOXB13 NPM2 CDKN1A TFF1 GAPDH ERBB3 RARA NAT1 IL17RB EGFR IRF1 AKT2 IGF1R ERBB4 ESR2 AKT1 ACTB PRKCD
